Paper: PMC12229910
Gene lists read by software from the paper's tables and supplementary files (Rummagene). Names were converted to human gene symbols, whatever the organism studied; row order is not kept.

Column: ab-24-0847.nxml-Table_1-Gene
Genes (10): TFAM SOD1 NRF1 PNPLA2 CPT2 SOD2 LIPE CPT1B CAT GAPDH
